Gene lists read by software from the paper's tables and supplementary files (Rummagene). Names were converted to human gene symbols, whatever the organism studied; row order is not kept.

Genes (8): BDNF MCC FZD7 HINT1 WNT1 APC TP53 CTNNB1
Column: fnmol-12-00001.nxml--Tumour_suppressor_gene
Caption: have summarised the major tumour suppressor genes associated with SCZ described to date in **Table 1**  Major tumour suppressor genes and loci contributing to schizophreni(SCZ) susceptibilityTP53 (p53)WNT1CTNNB (β-catenin)FZD7APCPCDHsMCCHINT1BRCA2, PALB2BDNF

Paper: PMC6379290
